Source: Rummagene, which extracts columns of genes from supplementary tables. Genes are given as human symbols even where the study used another organism, and not in the table's order.

Genes (17): BCLAF1, CHEK2, FAN1, PTTG2, MSH6, BRCA2, ABRAXAS1, CASP1, NEIL2, BRCA1, PKMYT1, RRM2B, FANCD2, ERCC2, POLQ, FANCI, AGTR2
Column: 13048_2023_1234_MOESM2_ESM.xlsx-Table_S1-genes_with_germline_LP_P_variants
Caption: Participants were 7**1**  Additional file 2

Genes (553): POLE2, CCNC, BAG1, CHUK, ENDOV, TSG101, CXCL8, GTF2H1, POLL, YPEL3, TGFB1, STK11, PER1, ARID1A, COPS4, SMAD2, PRPF19, CDC6, CASP3, CDC14B, TDG, CDC16, IKBKB, TNFRSF21, ZNF350, USP7, MAPK8, SLX4, PSMD3, MYC, TRAP1, WWOX, HIPK2, IFNA21, IRS1, CDK1, MCM7, USF2, IL12B, MCPH1, CDC7, KAT7, MAD2L2, ALKBH2, IGFBP7, CASP9, MSH2, FANCG, CHEK2, NABP2, SMAD4, ATR, BCLAF1, ORC6, TNF, CTNNB1, RNF168, CDK2, ORC1, STAT4, PCNA, ATRIP, TREX2, ANAPC7, YWHAH, TNFRSF11B, MUS81, KMT2C, CLK2, PRKRA, NCAPG2, CIDEA, BRIP1, ANKRD2, FANCC, REV1, TOP2B, LIG1, PIK3CA, COPS2, MYB, BAX, IKBKG, MAD2L1, DTL, MCM6, MDM4, DCLRE1B, NDN, ESPL1, FANCA, NBN, IFNA1, NEIL1, ANAPC4, PPP2CA, H2AX, RAD1, GTF2H4, REL, ATF3, PIK3CB, NTHL1, CCNB2, TGFB2, MLH3, ZNF148, MTOR, MPLKIP, UBE2N, NEIL2, BRCC3, IGF1, ESR1, BARD1, TRIM61, ING1, PIK3CD, CASP5, TP53, ERCC6, RAD51, CREB1, TMEM135, RBL2, RAD23A, PMS2, TP53INP1, FADD, GTF2H3, NFATC2, ATM, YBX1, CHD4, GEN1, XPC, TFAP2A, TSC1, BIRC6, ERCC3, PML, ANAPC11, GNL3, DDIT3, KPNA2, COPS3, XAB2, RPL11, CDK4, PMS1, EXO1, CCNE1, CASP1, CUL4A, UBE2B, PDCD4, ERCC8, TREX1, MAGI3, RPA1, TOP1, XRCC2, BUB3, HDAC1, FKBP8, MMS19, E2F4, CIZ1, SMUG1, ESCO1, FAN1, VHL, SOD2, CCNB3, BNIP2, PNKP, MYH9, PSME3, CCND1, STAT3, NCAPG, IFNA14, POLG, HSP90B1, STAT1, CDKN2C, KIF4A, AGTR2, APEX2, IFNA7, PIK3R2, AKT1, CHEK1, UIMC1, DMC1, MCM4, HTRA2, MCM10, E2F5, EIF2AK2, UVSSA, ALKBH3, ERCC1, PARP3, NFKBIA, UBE2I, PDS5A, XRCC5, ELL, RAD51C, COPS8, CCND2, CCNA1, MDC1, CDT1, MNAT1, PYCARD, NCAPH, ERCC5, CHTF18, CASP14, BRMS1, UBC, FBXW7, SMC1B, IGFBP1, NUP62, RCHY1, IFNB1, RIF1, RBBP8, LMO3, CDKN1B, MAP3K1, SUMO1, CDC25A, PKMYT1, RBX1, BAP1, POLK, SMN1, CBFB, SLX1A, FTO, HSP90AB1, PIK3R1, NFKBIB, PIWIL2, MCM5, ELF1, IRF9, RNF8, HDAC2, GATA3, MCM3, BAK1, SF3B1, AURKA, SKP1, UNG, RFC5, APEX1, RRM2B, FZR1, POLQ, CASP7, FANCM, TNFSF8, BAD, MAPK9, GTF2H2, IRS2, MBD4, GPS2, SMARCB1, BABAM1, TNFSF10, ING5, FAAP24, CIDEB, HLTF, APAF1, TDP1, RPA3, FOXA1, EZH2, IFNA17, FANCB, DCLRE1C, XPA, HSPA9, SLX1B, COPS6, IGF1R, NHEJ1, FANCL, MUTYH, MPG, PARP1, BCL2L2, BIRC3, CDK6, CCNI, IFNA6, IFNA2, PTEN, DBF4, BNIP1, NFAT5, AKT3, DAPK3, RPTOR, SIN3B, SP1, NFATC4, SMARCA4, CASP10, APLF, COPS5, NUMB, PARP2, CDC27, CCNG2, RAD50, EFEMP2, EMSY, SGO1, UBE2A, MLH1, CCNG1, SHPRH, MSH4, SKP2, RFC4, BABAM2, ING4, POLE3, PHB1, GPX1, PRKDC, PEA15, DDB2, ABRAXAS1, CARD8, RAD9A, CDC45, IFNA13, PTTG2, IFNA5, CETN2, NEIL3, CDKN1A, EME2, COPS7A, PSMD6, WEE1, PDK1, DCLRE1A, SIRT2, XRCC1, POLI, GTF2H5, TFDP1, E2F2, TOP2A, AIMP2, GADD45A, NFKB2, PALB2, PLK1, MAD1L1, IGFBP5, HUS1, CDKN1C, NUDT1, PAXIP1, HELQ, MCM2, PLK3, TP53BP2, FANCI, RECQL5, POLE4, RFC3, FOXM1, TDP2, YWHAZ, RAD54B, CREBBP, POLM, FANCE, CDK7, CCNB1, RAD17, RBL1, LIG4, FAS, CUL9, BAG3, POLE, HSP90AA1, TIGAR, CDKN2B, FKBP3, RFC1, POLH, NFATC1, TERT, XRCC3, FKBP7, CDC20, IFNA16, TP53BP1, CDKN2D, PIN1, STAT2, MSH6, CDC23, ANAPC10, PPM1D, CCNA2, ORC5, TBP, CHAF1A, BLM, EP300, FANCF, BCL10, CDH1, RELB, ANAPC5, NFKB1, CCNH, TNFRSF10A, RB1, STAT6, MAP2K4, APTX, OBSL1, SFN, MSH5, RAD54L, ACACA, CCNF, RFC2, OGG1, ORC3, GADD45G, RAD51D, BRCA1, RECQL, FKBP10, CDK5R1, RAD52, BRCA2, BUB1, E2F3, POLN, IFNA4, RPA2, KPNB1, CASP4, XRCC6, RSF1, BUB1B, SIN3A, ANAPC2, TNFRSF1A, IL12A, DDB1, FAAP20, ORC2, POLB, AIFM1, EGR1, MAP3K5, CCNE2, PIAS1, SETMAR, REV3L, SIRT6, CDKN2A, NUCLEOLIN, CARD6, SMAD3, E2F1, MGMT, TBX3, NOD1, NCAPH2, CCND3, FKBP11, TOPBP1, NCAPD2, SPO11, EME1, TSC2, PTTG1, AKT2, POLD1, S100B, HMGB1, CEBPZ, MRE11, CASP6, TRIM6, E4F1, HIF1A, FASLG, CDC14A, CASP2, FANCD2, TCEA1, TRAF3, RAD51B, FEN1, ABL1, LIG3, CDC25C, IFNA10, IL6, LGR6, RPA4, MDM2, RUNX1, RDM1, ERCC4, XRCC4, MAD2L1BP, TGFB3, RAD21, HIPK1, DUT, IFNA8, RELA, ERCC2, USF1, CDC25B, ORC4, IGFBP2, MED1, PLAGL1, NFATC3, RECQL4, FHL2, RAD18, SMC1A, MSH3, UBE2V2, EIF3E, RAD23B, CASP8, BCCIP
Column: 13048_2023_1234_MOESM2_ESM.xlsx-Table_S2-Supplemental_Table_2_Genes_in_targeted_sequencing_panels
Caption: Participants were 7**1**  Additional file 2

Genes (304): CHEK2, FANCM, APEX1, CDKN2B, TREX2, FANCC, STAT3, RELB, IRS1, HELQ, SIRT2, PMS1, CDC7, TREX1, WEE1, PARP2, BRMS1, CREBBP, ARID1A, PARP1, FANCA, BLM, NEIL1, POLQ, IFNA2, POLG, KPNB1, BAX, CIZ1, RSF1, ESPL1, HSP90AB1, PSMD6, CCNF, NFATC4, FKBP10, RPA1, CASP4, CDC25C, MLH3, NUP62, FANCL, E4F1, RUNX1, HIPK1, CHTF18, CDC14B, PALB2, NFATC1, RAD50, RB1, MLH1, PIK3CB, CCND3, FKBP7, MYB, IFNA13, HSP90AA1, TP53BP2, RAD18, NFATC3, BCLAF1, SPO11, MYH9, MSH5, ORC2, MTOR, CDH1, BRIP1, UNG, PRKDC, MCM4, GEN1, RAD1, ABL1, CDC27, PDK1, RAD9A, TRIM6, MUS81, SPEN, CDC23, RECQL, ORC4, CDK6, EFEMP2, CDK7, TP53BP1, MUTYH, ANAPC5, CCNA1, NFAT5, EME2, POLM, STAT6, TNFSF10, NCAPH, POLD1, ORC1, ZNF350, POLH, FANCI, UIMC1, PNKP, TOPBP1, MMS19, XRCC1, KMT2D, MAP3K1, TSC2, CUL4A, NFATC2, RAD54B, MCM3, CHD4, ABRAXAS1, BRCA2, CEBPZ, FKBP11, XAB2, ESR1, MAGI3, FOXM1, HLTF, LIG3, CASP14, ELL, PSMD3, PDCD4, REV3L, BABAM1, HMGB1, IFNA4, MRE11, TSC1, BARD1, RAD17, ERCC5, MYC, LIG1, PARP3, CDC14A, TGFB1, BUB1B, CCNB3, CASP9, XPC, SF3B1, MED1, MAPK9, REL, FANCD2, RAD51, CDC25B, CHUK, CDC6, ERCC6, MCM2, MBD4, ANAPC4, GNL3, RAD51D, RAD51B, BAP1, SGO1, IRS2, APTX, SLX4, AURKA, ANAPC7, PIWIL2, RAD54L, E2F3, GPS2, DMC1, NUMB, GTF2H4, DCLRE1A, CHAF1A, IFNA8, TMEM135, TOP2B, PKMYT1, TGFB2, EMSY, ERCC2, EME1, IFNA21, COPS3, PER1, APAF1, ENDOV, TOP2A, IGFBP1, BIRC6, SETMAR, POLN, ZNF649, MSH2, OBSL1, CCNG1, FANCB, IFNA10, NCAPH2, NCAPG, AGTR2, BCCIP, SMC1A, DCLRE1B, IKBKG, NCAPG2, PTTG2, RFC2, CASP5, DCLRE1C, TRAP1, HSP90B1, STAT2, RECQL4, CIDEB, OGG1, RBL2, RAD23A, IFNA14, RRM2B, ALKBH3, TOP1, RIF1, SIRT6, EP300, E2F2, MCM10, ACACA, ATR, FANCF, BRCC3, CDC20, CIDEA, MPG, PML, RECQL5, FBXW7, TIGAR, MCM7, ERCC4, CCNE1, TNFRSF21, NTHL1, SMARCA4, ATM, NEIL2, MCPH1, FTO, NFKBIB, MDM4, CARD6, POLK, TDP2, FAN1, BRCA1, MAP3K5, MSH3, CASP1, BNIP2, IFNA7, CASP10, FAAP20, IFNA1, POLE2, CCNH, SFN, SHPRH, SIN3B, POLE, CUL9, DBF4, SMC1B, HIF1A, SKP2, GPX1, TCEA1, E2F1, WWOX, HTRA2, CASP8, NEIL3, CARD8, MSH4, KPNA2, PDS5A, NCAPD2, STAT4, BUB1, EXO1, MCM6, BABAM2, ALKBH2, KMT2C, PMS2, IFNA5, TDG, PSME3, FZR1, MSH6
Column: 13048_2023_1234_MOESM2_ESM.xlsx-Table_S3-Unnamed_1
Caption: Participants were 7**1**  Additional file 2

Genes (76): POLE, RFC4, IKBKB, STAT2, POLN, NFKB1, APEX2, FKBP10, HTRA2, CDK2, BAK1, ORC4, NCAPH, BUB1B, TFAP2A, ANAPC10, BNIP2, MDC1, ATRIP, SLX4, BLM, PIK3R1, PIK3CA, STAT6, USP7, CHD4, RNF8, MCM3, STAT4, DCLRE1B, POLM, POLI, IRF9, PMS1, CCNI, PALB2, CDC45, KIF4A, XAB2, FZR1, E2F4, HLTF, POLK, SOD2, TFDP1, EP300, ARID1A, MAP3K1, FAN1, CDC25B, KMT2C, RRM2B, ATM, CUL9, ABL1, CDH1, AGTR2, MYH9, BRCA2, CASP1, CHTF18, PLK1, TOP1, POLL, MUS81, CREBBP, PIK3CB, SHPRH, SMARCA4, RFC1, CCNB3, MAP2K4, BRCA1, CHUK, TP53, PTEN
Column: 13048_2023_1234_MOESM2_ESM.xlsx-Table_S4-Unnamed_3
Caption: Participants were 7**1**  Additional file 2

Genes (109): SHANK3, DNTTIP2, MTX2, DEPTOR, ID4, NUMB, WWOX, UBE3A, UTP15, LRP6, PRSS2, FAM120B, USP25, RTF1, YJU2B, USP48, EGLN2, CD47, ABCF2, POLR3A, NUP98, MECOM, TRAPPC3, ALG8, UBE2M, ZNG1A, WDR75, MAP2K3, RAB3GAP2, ARL8B, APBA3, SLU7, MTA3, MIER2, ANKRD17, MYCL, SEC24B, TERT, AKT1, EDF1, NCBP2, FRS2, GPS1, PPP2R2A, DNM1L, AHCTF1, TAF4B, STK25, LRP1B, DCP1B, BCL2L1, SOX17, MSH3, PAF1, GON4L, HPN, YTHDC2, ANKRD11, ZNF431, SC5D, RB1, KRAS, XPR1, PTEN, SAP18, PPP2R2D, EDC4, TXNL4A, ERBB2, TRAPPC8, PREP, IKBKB, PWP1, SKP2, ERAL1, ZNF706, PRIM2, AURKAIP1, METTL17, PPP1CB, USE1, KEAP1, NF1, EI24, GTPBP4, FBXO42, VPS33B, CREBBP, CDKN2A, RIOK3, ERBB3, EIF2AK1, MAP2K4, UBE2G2, TPD52L2, RTN4IP1, TACC3, ZMYND8, MYC, MCL1, ZNF7, ERICH1, BYSL, MTMR3, PAX8, IRF2BP2, CCNE1, GPBP1, SCAF11
Column: 13048_2023_1234_MOESM2_ESM.xlsx-Table_S5-Unnamed_6
Caption: Participants were 7**1**  Additional file 2

Genes (707): MVB12A, RSPO2, DIDO1, GATA5, IGF2BP2, SLURP1, UNC13A, BCAT1, ANO8, NDRG1, EIF2B5, LRRC31, ARHGAP39, ABHD8, FBXW9, BOP1, ZHX2, PGLS, HRG, SSBP4, ZNF714, NRROS, PLVAP, NRBP2, TNFSF10, ZC3H3, YJU2B, WDR49, RAB8A, MYCL, B3GNT5, GPT, PRPF6, PEX5L, TRHR, UVRAG, PDE4DIP, MAP3K13, PARP10, PPT1, SYDE1, DNAJC19, GDF15, MRI1, TSNARE1, SI, OPLAH, EIF3E, ASAP1, MAP7D1, PCYT1A, PHF20L1, FCHO1, BRME1, MAL2, SSPN, LRRC24, KCNQ4, ZNF251, NBPF11, MASP1, USHBP1, RHBDL2, COLEC10, CDH4, ZHX1-C8orf76, SLC51A, ADIPOQ, NDUFB7, ZNF639, FXR1, NDUFB5, TP63, CLDN16, DERL1, ELL, ETV5, GSDMD, ACP6, LYNX1, IQANK1, GJA8, ATP11B, ECE2, CATSPERQ, C8orf33, FBXO45, BRD4, ZNF564, COL22A1, LY6E, MECOM, MAP6D1, SYBU, UTP23, GMNC, LAMP3, SENP2, SLC35E1, FAM91A1, PPIAL4G, ATP13A4, RHPN1, MRGBP, ST3GAL1, LMLN, ISYNA1, NKAIN4, TPM4, CYP4F2, DNASE2, RAD21, FAM32A, BST2, JRK, JUNB, LY6H, HRH3, GPHRB, ZNF492, GID8, PTGER1, EXOSC4, NCEH1, OC90, TMEM38A, ZNF333, TCFL5, MFN1, CASP14, GJA9, HAUS8, ABCC5, CCDC166, FBXL6, EPHX3, OCEL1, LRP3, EMC2, SLCO4A1, CAP1, OR7C1, PYCR3, PPIE, SKIL, NAALADL2, RLF, GML, TRIT1, TMCO2, ZNF626, MRPS15, NACC1, TAF4, FOXH1, ZNF737, RPL39L, ZNF512B, SLC2A4RG, SLC27A1, RGS19, BCHE, ARC, GPR160, ZNF708, ADRM1, STK40, AKIRIN1, LRRC34, GET3, C3orf70, MRPL47, DYNLT2B, LRRC28, ZNF517, MPV17L2, ZFP69, RUBCN, CCN4, PRKCI, AARD, COLGALT1, TMEM65, NANOS3, SLA, ZNF44, RTP4, ZBBX, ZHX1, KIFC2, PYDC2, CLEC17A, RRAGC, GADD45GIP1, ENY2, TRIB1, SEC62, ZNF729, PIGZ, BDH1, MAN2B1, WASHC5, NFIX, KLF1, MCF2L2, NWD1, MROH5, PRKACA, TMEM41A, FAM135B, ZNF90, MISP3, ZNF799, LRRC25, OR10H5, ECT2, ATP13A3, MAST1, GSDMC, KLHL24, WTIP, GNAS, LSM10, RASAL3, PGPEP1, PIK3CA, PGPEP1L, GFUS, SPATC1, UBA2, DSCC1, GMEB2, MED30, CHERP, ADCY8, CYP4F8, SMCO1, FETUB, ZNF493, TBL1XR1, LY6K, ZNF738, WDR83, ZNF486, CCNE1, PLAAT1, CEBPA, SIN3B, ABHD16B, SAMD12, MROH1, TEKTL1, OXR1, ZNF844, CYP4F3, PTP4A3, EXO5, CLCN2, BMP8A, COL14A1, CSF3R, ZSWIM4, MFSD2A, GPR20, DLG1, DGAT1, HTR3C, GP5, COMMD5, SLC2A2, LY6D, MAP1S, TYW2, OXCT2, ZNF433, C8orf76, CYC1, LOC391322, HHLA1, LIPH, RLN3, DCUN1D1, NTSR1, SLC52A2, TNPO2, CACNA1A, USE1, ZNF696, OSBPL2, CALR, AP1M1, PTK6, PSCA, NPBWR2, ZNF625, MED26, DNAI7, AKAP8L, MYCBP, ABRA, COL9A2, SAMD1, ADCK5, HES1, GTPBP3, EPPK1, TIGD5, SLC33A2, SLC45A4, RAB3A, RECQL4, KCNMB2, TRMT1, DDA1, ADGRE2, TM4SF19, ZFP69B, HOOK2, TPRG1, RTP1, TTC23, PPP1R16A, KCNQ2, OSCP1, MAF1, IL1RAP, FBXO32, ACTRT3, LKAAEAR1, CLDN11, OR7A10, RAD23A, SNTB1, ARFGAP1, CPSF1, CIB3, RNASEH2A, TBCCD1, CC2D1A, JUND, RTP2, CYRIB, HAS2, LYSMD4, RPL8, TCEA2, F2RL3, RNF168, OGFR, IFI30, NOTCH3, C8orf82, NFYC, C19orf12, TRAPPC9, OR7A17, MTBP, HGH1, TPD52L2, HELZ2, ATP13A5, EVA1B, OR7A5, ST6GAL1, ZNF763, SMIM7, VWA5B2, NXNL1, WDR97, SMAP2, ZFTRAF1, FNDC11, TMEM221, OR10H3, ZNF7, RPL22L1, ZNF623, C19orf53, GNB4, CPAMD8, SAMD7, TNFRSF11B, SLITRK3, SCMH1, NDUFS5, LSM4, SPATA16, GJA5, EBAG9, LMNTD1, IGF1R, TONSL, POU5F1B, CALR3, CHRD, SQLE, RASSF8, ZNF430, CHST8, ZNF208, SOX2, ZNF431, CCDC39, ACTL6A, CHRAC1, PIK3R2, BHLHE23, ZNF100, EPHB3, PCMTD2, EIF4A2, MACF1, RTEL1, ZNF250, MEF2A, P3H2, TRAPPC3, SACK1H, PLEC, MYO9B, RFX1, GLI4, BCL9, CHRNA4, MROH6, PKN1, SYNM, KCNV1, PAK2, TNFRSF6B, ZNF536, ZBTB46, TTC14, CCDC50, TNIK, RPS21, AKAP8, NT5C1A, ARFRP1, ZNF684, TNK2, EEF1D, RUMY4, PTK2, PPP1R2, XXYLT1, AHSG, PDE4C, BCL6, EIF4G1, ETFRF1, ADGRE5, ACAP2, AGO1, VSTM2B, LSM14B, UQCRFS1, UTS2B, ZNF878, MUC4, LIME1, TMEM44, POP4, STMN3, HSF1, EFR3A, ZNF563, AGO2, COL9A3, SLC39A4, MAFA, ZNF85, OSTN, TMEM74, RIMS3, GARRE1, HTR3D, MTG2, NLGN1, ZNF20, CABLES2, FAM43A, PRDX2, CYP11B1, PARL, SYCE2, ZNF443, NDUFB9, LYL1, TMEM71, DCAF15, CRYGS, MELTF, LSM14A, SOX18, TECR, PSMA7, GHSR, YTHDF1, ZNF442, HTR3E, ZNF16, ZFAT, KCNQ3, DEPTOR, TFRC, TRA2B, C19orf44, CYP11B2, FER1L6, SCX, NAPRT, PSMD2, ENPP2, PGLYRP2, ADAMTS17, ZNF709, ZNF34, APOD, LAMA5, OR10H2, MYNN, B3GNT3, MAPK15, AGO4, SS18L1, EIF5A2, EIF3H, STX10, PHC3, PDCD10, EHHADH, PLD1, ANXA13, TAF2, KCTD15, CSMD3, CYP4F22, ZNF257, ADGRE3, ABCF3, WDR53, SLC1A6, OR1I1, BEST2, SLC7A10, ZMAT3, NCBP2AS2, SEC22B, LRRIQ4, DENND3, BHLHE41, SRMS, DAND5, MAGEF1, BMP8B, MRPL13, OPRL1, PPIAL4A, PDCD2L, GRINA, PABPC4, FARSA, NCBP2, PPDPF, YEATS2, COL20A1, DNAJB11, PUF60, CYP4F11, BABAM1, THPO, ADGRB1, CEBPG, RFC4, DGKG, ZMPSTE24, LPP, HSH2D, PKHD1L1, KRAS, EXT1, GPAA1, POLR2H, CTPS1, ZGPAT, ZNF572, TMEM212, FYTTD1, CEP19, BIRC7, MUC20, UCKL1, SCRIB, SST, NTAQ1, UBXN7, KLHL6, KLHL38, LRATD2, GPI, CITED4, NSMCE2, THEM6, EEF1A2, SERPINI1, OR7C2, AP2M1, EPS15L1, KCNMB3, FGF12, GPIHBP1, OPA1, MCCC1, RTBDN, SAMD10, ZNF98, LRRC14, ZNF136, VPS28, DNAAF11, MB21D2, PIGX, DNAJC5, IL27RA, SHARPIN, GOLIM4, TATDN1, GCDH, LRRC15, LYPD2, LSG1, MTSS1, HPCAL4, DHPS, OR10H1, IER2, KCNK9, PEPD, DVL3, CAMK2N2, ADGRL1, DNAJB1, SENP5, ALG3, CLDN1, ATAD2, ZDHHC19, IRAG2, RBBP8NL, HEYL, CPN2, MYT1, RPL35A, PLEKHF1, URI1, NUDCD1, TBC1D31, USP13, DDX39A, DRC9, SLFNL1, SACK1A, GIPC1, SCRT1, TRPS1, KNG1, ANGPT1, TOP1MT, WIZ, SLC30A8, OR10H4, GSTT1, HACL2, LRCH3, THRAP3, ANKLE1, TMEM207, KLF2, WDR83OS, FNDC3B, TG, FAM131A, CYP4F12, KHDRBS3, SERPINI2, ZNF43, NR2F6, ZNF791, SLC17A9, VPS8, ZNF429, ZNF700, ASF1B, SLC7A14, NIBAN3, PALM3, ZNF676, RNF139, MYC, ZFP41, ZNF707, PODNL1, MNMIP1, MRPL34, ZNF99, ZNF490
Column: 13048_2023_1234_MOESM2_ESM.xlsx-Table_S8-Unnamed_4
Caption: Participants were 7**1**  Additional file 2

Genes (10): SETD9, PAPSS2, LOC391322, GSTT1, MAP3K1, PDE4D, ATAD1, ACTBL2, GPBP1, MIER3
Column: 13048_2023_1234_MOESM2_ESM.xlsx-Table_S9-Unnamed_4
Caption: Participants were 7**1**  Additional file 2

Genes (332): RFC4, MCM4, SLX4, WWOX, ALKBH3, APEX2, RAD18, OGG1, ANAPC5, RAD51D, RAD50, AGTR2, EME2, DMC1, PMS1, GNL3, FANCM, PDS5A, PIK3CB, MUS81, IFNA7, PKMYT1, CCNG1, ORC2, ABRAXAS1, MSH6, BAP1, GPX1, APAF1, PALB2, FANCC, CASP4, IFNA2, TOP2B, MYB, MCM7, BUB1, PMS2, MPG, ARID1A, RAD1, BLM, IKBKG, CHEK2, MSH5, ALKBH2, CDKN2B, MCM10, ANAPC7, ENDOV, MAP3K1, TIGAR, ATR, ERCC6, FKBP10, EFEMP2, KPNB1, TSC1, CUL9, IRS2, POLK, SETMAR, ZNF649, TNFSF10, IFNA14, HELQ, BARD1, STAT6, CIDEA, RAD54L, ANAPC4, TDP2, ESR1, SMC1A, RAD23A, HSP90AB1, ESPL1, RSF1, TGFB2, REL, NFATC2, FAAP20, EMSY, NCAPG, BRCA1, FZR1, SKP2, IKBKB, TRIM6, CCNE1, TCEA1, NEIL1, XRCC1, TP53, MAP2K4, TRAP1, MSH2, KMT2C, FANCF, CDC25C, XAB2, RAD51, SMC1B, UIMC1, NFATC3, ERCC2, NFATC1, EME1, E4F1, GPS2, BCCIP, FKBP7, CDK6, RFC1, PIK3R1, SFN, KIF4A, TOPBP1, EXO1, PDK1, ORC1, CDC27, CDC14A, BUB1B, NCAPD2, STAT4, PRKDC, MAP3K5, MDM4, LIG1, SIRT2, ELL, CASP8, POLI, TSC2, BCLAF1, CIDEB, IFNA8, RELB, HLTF, MTOR, RRM2B, RB1, CASP5, IRF9, CASP9, NUMB, FANCA, SMARCA4, BRCC3, MYC, TOP2A, POLD1, FAN1, CASP10, AURKA, FANCD2, MAPK9, CHAF1A, ERCC5, DCLRE1C, WEE1, IFNA13, XPC, PTEN, RAD17, SF3B1, CDC45, TREX2, CDC23, CCND3, PARP2, PNKP, TFDP1, TREX1, MSH3, IGFBP1, ERCC4, MED1, MDC1, PARP3, NFAT5, E2F2, POLE2, MLH3, BRMS1, EP300, IFNA10, BABAM2, RBL2, POLE, FOXM1, BRCA2, E2F1, BIRC6, DCLRE1B, RFC2, SHPRH, NFKBIB, BAX, HTRA2, RPA1, FANCB, GEN1, SIRT6, RIF1, APTX, MSH4, STAT3, CIZ1, CDC25B, REV3L, POLQ, SIN3B, CEBPZ, CHUK, RAD54B, CCNA1, CASP1, TMEM135, RNF8, CDC7, PSME3, FANCI, IRS1, HMGB1, PSMD6, ANAPC10, FTO, MYH9, CHTF18, TOP1, OBSL1, IFNA4, ZNF350, NFKB1, HIPK1, NFATC4, MCM3, NEIL3, NCAPH, CDC14B, E2F3, NUP62, ACACA, MLH1, MCM2, BABAM1, TP53BP1, PSMD3, ORC4, POLM, TGFB1, FKBP11, HIF1A, TDG, POLL, PIK3CA, PARP1, FBXW7, DCLRE1A, E2F4, IFNA1, BNIP2, COPS3, NCAPH2, CDC20, MRE11, HSP90AA1, MCPH1, PML, RAD51B, MBD4, BRIP1, CDC6, FANCL, CREBBP, CUL4A, CHD4, LIG3, KPNA2, CCNH, TNFRSF21, SOD2, GTF2H4, IFNA21, SGO1, POLG, MMS19, MUTYH, RUNX1, POLN, NCAPG2, HSP90B1, SPEN, PLK1, DBF4, RAD9A, PIWIL2, CARD6, PTTG2, NTHL1, CASP14, RECQL5, NEIL2, CCNB3, CARD8, POLH, MAGI3, MCM6, UNG, ABL1, PDCD4, BAK1, ATM, CDH1, CDK7, CCNF, ATRIP, KMT2D, USP7, TFAP2A, APEX1, CCNI, CDK2, RECQL4, RECQL, PER1, SPO11, STAT2, TP53BP2, IFNA5
Column: 13048_2023_1234_MOESM2_ESM.xlsx-Table_S10_-Unnamed_2
Caption: Participants were 7**1**  Additional file 2

Paper: PMC10351177
